Paper: PMC6848040
Source: Rummagene, which extracts columns of genes from supplementary tables. Genes are given as human symbols even where the study used another organism, and not in the table's order.

Column: 10072_2019_4024_MOESM1_ESM.docx-0-Genes
Caption: Our initial search strategy found 7482 studies, and a total of 92 (comprising **1**)  (DOCX 85 kb)
Genes (31): ACE AGT ALDH2 APOE BDNF BIRC5 CCL2 COL4A1 COMT CX3CR1 CYP2C19 HDAC9 HP IGF1 IL1RN IL6 ITGA6 MDM2 MMP9 MPO MT-CO2 MTHFR OLR1 PDE4D PTGS1 SERPINE1 SLC6A4 TLR4 UCP2 VEGFA VKORC1

Column: 10072_2019_4024_MOESM1_ESM.docx-1-Genes
Caption: Our initial search strategy found 7482 studies, and a total of 92 (comprising **1**)  (DOCX 85 kb)
Genes (47): ACE ALDH2 APOE BDNF BIRC5 CCL2 COL4A1 COMT CX3CR1 CYP2C19 CYP3A5 GP6 HDAC9 HP IGF1 IL10 IL1RN IL4 IL6 IL6R IL6ST IRAG1 ITGA6 ITGB3 LPL MAPT MDM2 MMP2 MMP9 MPO MT-CO2 MTHFR NEIL3 NOX4 OLR1 PARP1 PDE4D PIK3CG PTGS1 SERPINE1 SIGMAR1 SLC6A4 SPP1 TLR4 UCP2 VEGFA VKORC1
